Source: Rummagene, which extracts columns of genes from supplementary tables. Genes are given as human symbols even where the study used another organism, and not in the table's order.

Genes (7): B3GAT1 CCR7 CD19 CD4 FCGR3B NCAM1 TIGIT
Column: BLOODA_ADV-2026-020915-mmc1.pdf-0-Molecule

Paper: PMC13594883
